Source: Rummagene, which extracts columns of genes from supplementary tables. Genes are given as human symbols even where the study used another organism, and not in the table's order.

Genes (7): NR5A2 CTNND2 SULF1 HSD11B1 CELF2 ALKAL2 GAPDH
Column: pone.0118814.s001.doc-0-Name
Caption: quantification were purchased from AuGCT, Inc. (Beijing, China), and the sequences are shown in **S1 Table**  Primers used in this study.(DOC)  Click here for additional data file

Paper: PMC4351009
